Paper: PMC5561203
Gene lists read by software from the paper's tables and supplementary files (Rummagene). Names were converted to human gene symbols, whatever the organism studied; row order is not kept.

Column: 41598_2017_9285_MOESM6_ESM.xlsx-result_ps_head26_1M_1-Unnamed_3
Caption: Dataset 5
Genes (97): ABHD2 ACTC1 ADAM19 AKT1 ALG6 ALOX5 ALX4 AQR ARHGEF10 CAMK2B CAPN3 CCNB1 CDAN1 CENPL CEP170 CHAT CHRM5 CLN8 COA1 CTNND1 CWC22 CYCS DDX21 DDX50 DET1 DNA2 DNAI7 DNAJC12 DNAJC6 EIF4EBP2 ESX1 FASTKD2 FBXO31 FMN1 GANC GCK GJD2 GPR132 GPR52 H2BC21 HAPLN3 HAUS2 HERC4 HNRNPA2B1 IL12B ISG20 ITGB1 JAK1 LEPR LMNB1 MAPK8 MFGE8 MYL7 MYOT NBL1 NEUROG3 NIPA1 NODAL NPC1L1 NPFFR1 NRP1 PARD3 PDE4A PI4KB POLD2 POLM PRDX6 PSMA2 RASSF1 RLBP1 RYR3 SERPINB8 SGIP1 SLIT2 SNAP23 SPIC STARD9 SYNE1 SYT4 TACR2 TADA2B TDRD9 TET1 TGM5 TIMM23 TSPAN15 TTBK2 TTN TYK2 UBE2U UBLCP1 UBR1 UBR3 VPS26A ZBTB37 ZFAND4 ZMAT3

Column: 41598_2017_Article_9285.nxml--Symbol_name
Caption: in MAPK, 2 in Wnt, 2 in TGF and 1 in Notch and so on4**3**  Biological inferences analysis of top-hit SNPAKT1ALX4HK1NT-3 growth factor receptorPOLD2PSMA2MAPK8 (JNKs)RYR3VPS39 (TLP)STARD9
Genes (7): AKT1 ALX4 HK1 POLD2 PSMA2 RYR3 STARD9
